Gene lists read by software from the paper's tables and supplementary files (Rummagene). Names were converted to human gene symbols, whatever the organism studied; row order is not kept.

Genes (19): NMI, IFITM3, IFI6, PCBP2, EXOC1, IFIT1, EIF2AK2, ISG15, GBP5, IFITM1, IRF7, RSAD2, PLSCR1, DTX3L, TPT1, IFI16, DDX60, MX1, CNOT7
Column: 41598_2024_77862_MOESM1_ESM.xlsx-Fig_3D-Genes

Paper: PMC11522698
